Paper: PMC8500909
Gene lists read by software from the paper's tables and supplementary files (Rummagene). Names were converted to human gene symbols, whatever the organism studied; row order is not kept.

Column: 401_2021_2362_MOESM2_ESM.docx-0-Oligodendrocytes
Caption: Supplementary file2 (DOCX 24 kb)
Genes (79): PDE8A, KLK6, PRKCZ, SLC25A19, ASPA, TYRO3, GPR62, PLP1, KIF13B, IL33, MAG, TMEM163, TMEM63A, FA2H, TF, BCAS1, MYRF, HEPACAM, HDAC11, OMG, MOG, PLLP, GALC, OLIG1, BACE1, NPC1, ARRDC2, SEC14L5, PNPLA2, ELOVL7, ERMN, CNTF, FASN, ZDHHC9, ADAMTS4, DPY19L1, NKX6-2, ITPR2, ANLN, FGFR2, EML1, OPALIN, ENPP2, GJC2, SGK2, DUSP15, GPR37, NFE2L3, PLEKHH1, MYO1D, SLC25A38, ITGB4, GJB1, MBP, ST18, CLDN11, NIPAL4, TMEM278, GAMT, EPHB1, S1PR5, SLC25A29, KLHL2, CREB5, HAPLN2, VLDLR, OLIG2, SOX8, SGK3, KIF6, PEX5L, TMEM125, EFNB3, NINJ2, DBNDD2, SOX10, SEMA4D, TSPAN15, ENPP6

Column: 401_2021_2362_MOESM2_ESM.docx-0-Astrocytes
Caption: Supplementary file2 (DOCX 24 kb)
Genes (48): SLIT1, FABP7, GSTA4, SYNM, TRIL, BYSL, GPR37L1, S100B, SNPH, DIO2, ACSL6, GFAP, NTSR2, HTRA1, ENTPD2, SLC25A28, APOE, PLXNB1, SLC1A3, HMG20A, S1PR1, HSPB6, LUZP2, ALDOC, TEAD1, SLC25A46, SOX9, SYNE1, ALDH1L1, CMTM5, GJA1, SLC6A11, NFATC3, FGFR3, ETS1, CLDN10, SLC4A4, ACSBG1, SLC1A2, HSPA2, NKAIN4, AGT, AQP4, VIM, LCAT, SRR, SOCS3, SLC16A2

Column: 401_2021_2362_MOESM2_ESM.docx-0-Microglia
Caption: Supplementary file2 (DOCX 24 kb)
Genes (40): PLXDC2, ENTPD1, UCP2, CTSS, SLCO2B1, EGR1, C1QB, CSF1R, P2RX7, SALL1, ITGAX, TREM2, ITGAM, CD53, SKI, STING1, CEBPA, OLFML3, P2RY12, CLEC3B, MERTK, TCIRG1, APBB1IP, LPCAT2, CSF3R, FOS, MAFB, TGFBR1, AIF1, SLC2A5, ADAP2, COLEC12, CMTM6, AEBP1, TNFRSF1B, PTGS1, ITGB5, TBXAS1, IL10RA, TMEM119

Column: 401_2021_2362_MOESM4_ESM.xlsx-200512_DE_with_cellmarker-Table_3_online_resource_Differential_analysis_of_glial_marker_genes_in_HD_and_control_fornix
Caption: Supplementary file4 (XLSX 26 kb)
Genes (166): CNTF, SLC25A29, NKX6-2, SOCS3, PNPLA2, FABP7, ETS1, ENPP6, OPALIN, SLC1A3, SGK3, PLLP, TMEM163, ARRDC2, SYNM, PLP1, S1PR5, IL10RA, ITGAM, ADAP2, NINJ2, CREB5, STING1, TEAD1, CSF1R, SLC25A19, NKAIN4, NTSR2, ST18, HEPACAM, HMG20A, GALC, FA2H, LCAT, ADAMTS4, HAPLN2, GSTA4, ENPP2, GAMT, SLC25A38, SLCO2B1, OLFML3, TREM2, PDE8A, PLEKHH1, SLC1A2, GFAP, HSPA2, OMG, SNPH, C1QB, SEMA4D, CTSS, CMTM5, MAFB, MYRF, APOE, ACSBG1, P2RY12, NPC1, GPR62, HDAC11, TSPAN15, ENTPD1, ITGB5, CD53, EPHB1, EML1, FASN, FOS, TBXAS1, SRR, SEC14L5, FGFR3, ZDHHC9, TMEM125, HSPB6, KLK6, S100B, SLC2A5, FGFR2, ELOVL7, ITGAX, TMEM63A, CEBPA, KIF13B, SLC25A28, TMEM119, MERTK, GPR37L1, PEX5L, TCIRG1, GPR37, PLXNB1, TMEM278, LUZP2, NIPAL4, TGFBR1, UCP2, PRKCZ, SLC25A46, AQP4, SALL1, KIF6, DUSP15, SLC6A11, TF, SYNE1, SOX9, EGR1, ASPA, ITGB4, CSF3R, SLC16A2, P2RX7, MAG, SLIT1, NFE2L3, VLDLR, ALDH1L1, IL33, MYO1D, PTGS1, SGK2, SOX8, SKI, CMTM6, BYSL, ANLN, OLIG1, BACE1, APBB1IP, ACSL6, OLIG2, LPCAT2, SLC4A4, KLHL2, CLDN11, HTRA1, TNFRSF1B, AEBP1, COLEC12, PLXDC2, CLDN10, TYRO3, GJC2, DPY19L1, VIM, GJA1, DBNDD2, EFNB3, ALDOC, ERMN, SOX10, ITPR2, NFATC3, ENTPD2, BCAS1, MOG, DIO2, S1PR1, TRIL, CLEC3B, GJB1, MBP, AGT

Column: 401_2021_2362_MOESM4_ESM.xlsx-200512_DE_with_cellmarker-Unnamed_1
Caption: Supplementary file4 (XLSX 26 kb)
Genes (167): CSF3R, NFATC3, OMG, TRIL, ERMN, SLIT1, ACSBG1, UCP2, HDAC11, SGK3, ADAP2, ANLN, HAPLN2, SNPH, ETS1, ITGAM, AEBP1, SOCS3, HSPB6, MAFB, KLHL2, ENTPD1, ZDHHC9, PDE8A, SYNM, SLC1A2, CMTM5, NFE2L3, ST18, TMEM63A, TF, MYRF, DBNDD2, GJB1, GALC, SLCO2B1, ITGB5, EFNB3, SLC25A19, LPCAT2, TCIRG1, ALDH1L1, AGT, APOE, OLIG1, SYNE1, CREB5, GPR37L1, PEX5L, MBP, GJA1, NKAIN4, SLC16A2, SOX8, SLC25A46, S1PR1, TGFBR1, TMEM163, SEMA4D, MAG, AIF1, TBXAS1, PLEKHH1, CSF1R, ITGAX, EPHB1, PNPLA2, SLC25A38, SLC2A5, S1PR5, EGR1, TNFRSF1B, BACE1, PLP1, ENTPD2, SLC25A29, CTSS, TYRO3, KLK6, STING1, SLC1A3, LCAT, FOS, NINJ2, ELOVL7, PRKCZ, PLXDC2, ASPA, PLXNB1, NKX6-2, CLDN10, PLLP, IL33, FA2H, MERTK, CMTM6, HSPA2, OLIG2, P2RY12, HEPACAM, SLC6A11, ENPP2, ACSL6, LUZP2, CNTF, SALL1, PTGS1, CLDN11, GFAP, KIF13B, SEC14L5, TMEM125, VLDLR, COLEC12, GJC2, SOX10, NTSR2, MOG, GAMT, IL10RA, GPR37, SGK2, ITPR2, CLEC3B, FASN, DPY19L1, TMEM278, CEBPA, HMG20A, EML1, OPALIN, NPC1, ITGB4, SKI, TMEM119, HTRA1, DUSP15, SOX9, MYO1D, C1QB, S100B, FGFR3, SLC25A28, AQP4, TREM2, ADAMTS4, TEAD1, BYSL, ALDOC, KIF6, FGFR2, SRR, NIPAL4, OLFML3, DIO2, ENPP6, FABP7, TSPAN15, P2RX7, SLC4A4, VIM, GSTA4, CD53, APBB1IP, GPR62, ARRDC2, BCAS1
